Paper: PMC10697092
Gene lists read by software from the paper's tables and supplementary files (Rummagene). Names were converted to human gene symbols, whatever the organism studied; row order is not kept.

Column: copd-18-2849.nxml--Gene_Symbol
Caption: using the Wayne diagram (Figure 1B), including 19 down-regulated genes and 22 up-regulated genes (**Table 1**)  The 41 Differentially Expressed Ferroptosis-Related Genes in COPD Samples Compared to Healthy SamplesBIDCYP4F8ELOVL5FADS2HIF1AIDO1KDM6BKLF2KRASMAP3K14MDM4NDRG1NR1D1PTENSAT1SLC38A1SLC7A11TBK1TIMP1TNFAIP3ULK1ZEB1ACO1ACSF2ALOX5AQP3ATP5MC3EPAS1G6PDGSTZ1HDDC3HMOX1IDH1MMDMYBPEBP1PEX12PPARGSLC1A5TFRCWWTR1
Genes (41): ACO1 ACSF2 ALOX5 AQP3 ATP5MC3 BID CYP4F8 ELOVL5 EPAS1 FADS2 G6PD GSTZ1 HDDC3 HIF1A HMOX1 IDH1 IDO1 KDM6B KLF2 KRAS MAP3K14 MDM4 MMD MYB NDRG1 NR1D1 PEBP1 PEX12 PPARG PTEN SAT1 SLC1A5 SLC38A1 SLC7A11 TBK1 TFRC TIMP1 TNFAIP3 ULK1 WWTR1 ZEB1
